Paper: PMC11002746
Source: Rummagene, which extracts columns of genes from supplementary tables. Genes are given as human symbols even where the study used another organism, and not in the table's order.

Column: main.nxml-Table_3-Characteristics
Genes (7): GATA2, HR, IDH1, KIT, PTPN11, SRSF2, TP53

Column: mmc1.docx-0-Gene
Genes (6): ASXL1, DNMT3A, GNAS, NF1, SETD2, WT1

Column: mmc1.docx-0-Gene_1
Genes (6): BCOR, EP300, IDH1, NPM1, SF3B1, ZRSR2

Column: mmc1.docx-0-Gene_2
Genes (5): BRAF, ETNK1, IDH2, NRAS, SMC1A

Column: mmc1.docx-0-Gene_3
Genes (5): CALR, ETV6, IKZF1, PHF6, SRSF2

Column: mmc1.docx-0-Gene_4
Genes (5): CBL, EZH2, JAK1, PTEN, STAG2

Column: mmc1.docx-0-Gene_5
Genes (5): CEBPA, FAT1, JAK2, PTPN11, STAT5B

Column: mmc1.docx-0-Gene_6
Genes (5): CSF3R, FBXW7, KDM6A, RAD21, TET2

Column: mmc1.docx-0-Gene_7
Genes (5): CUX1, FLT3, KIT, RB1, TP53

Column: mmc1.docx-0-Gene_9
Genes (5): DDX41, GATA2, KRAS, SETBP1, U2AF1

Column: mmc1.docx-1-Gene
Genes (11): ASXL1, CEBPA, DNMT3A, IDH2, NPM1, NRAS, PTPN11, RUNX1, TET2, TP53, WT1

Column: mmc1.docx-2-Myeloid_mutations_n_124
Genes (15): ASXL1, CEBPA, DNMT3A, GATA2, IDH1, IDH2, KIT, NPM1, NRAS, PTPN11, RUNX1, SRSF2, TET2, TP53, WT1

Column: mmc1.docx-3-Gene_1
Genes (9): BCOR, CEBPA, GATA2, IDH2, NPM1, PTPN11, SRSF2, TET2, WT1

Column: mmc1.docx-3-Gene_2
Genes (8): ASXL1, CEBPA, DNMT3A, FLT3, IDH2, NPM1, NRAS, RUNX1
